Source: Rummagene, which extracts columns of genes from supplementary tables. Genes are given as human symbols even where the study used another organism, and not in the table's order.

Genes (14): IFIH1 BST2 TRIM5 DDX60 SAMHD1 ISG15 RIGI MX1 EIF2AK2 OASL TRIM25 ZC3HAV1 RSAD2 ISG20
Column: main.nxml--ISG_s
Caption: been identified with functions that interfere with different stages of viral replication and transmission (**Table 1**)  Antiviral ISGs with known functionsAPOBEC3BST2DDX58DDX60EIF2AK2IFIH1IFITM1, IFITM2, and IFITM3IRF1 and IRF7ISG15ISG20MX1OAS1, OAS2, and OAS3OASLRSAD2SAMHD1TRIM5TRIM25ZC3HAV1

Paper: PMC7128104
